Paper: PMC6352710 (part 8 of 14)
Source: Rummagene, which extracts columns of genes from supplementary tables. Genes are given as human symbols even where the study used another organism, and not in the table's order.

Column: mmc8.xlsx-Data_S7_Curated_geneset_list-Unnamed_49
Genes (289): FGD1, CDK2, CSNK1A1, RIGI, PRKAG2, NFS1, CALML5, AXIN1, HRAS, ZNF98, LPAR3, KCNJ16, TLE4, TXNDC5, CCNA1, ITPR3, LPCAT4, NR1I3, RAD21, GMPR2, SPTBN2, GSK3A, GJA4, MYD88, PRKACG, PEX11B, OR2Y1, PLCG2, GSPT2, MMP3, PTH2R, FMO3, ACTB, GBA2, HSPA8, UGGT1, HS3ST4, FGF23, PRL, ABAT, TGFBR1, RPL17, CKS1B, CLDN22, CYP1A1, ALDH3A1, ATP6V1A, FADD, HLA-DOA, ETNK2, TRAF6, TBXAS1, PIK3R2, PSMD12, HIBCH, SLC35D1, TNFRSF10D, GABRA4, FIG4, GBP2, USP11, PFAS, B3GNT2, CPT1A, APAF1, PSME1, NCBP2, TNNC1, G6PC2, PPP3CA, PSMB1, GGT5, CTNNA3, TRAF2, VEGFD, CX3CR1, KNL1, FBXO17, H2AC4, MUC17, SORT1, TCEA1, CHST3, FGF6, CDC6, MUC5B, PCNA, HLA-DRB4, CEP76, FGF20, NCBP1, SLC1A3, PRKAR2B, LAMA3, CXCL11, ME1, VDAC2, PECAM1, PRKAA2, HSPG2, POLR2B, VEGFB, H4C1, LAMC1, SLC7A6, HSP90AA1, TCF7L1, PSMD11, CAMK2G, UMPS, CTNNA1, GNG13, DUSP6, GNAZ, ORC1, FARP2, ITPR2, OAS2, COL9A1, TAAR1, UBE2J1, IFNGR2, MAPK12, RAF1, MET, BCL10, ACTG1, CBLC, MED25, EHD2, LMNB1, POLR2H, RAC1, MAP2K6, BDKRB2, PSME2, TGFBR2, ALCAM, KRAS, H2BC11, PTPN2, CASP3, PIK3CB, PITX2, ADAM10, PYCR3, NDUFB9, UBE2E1, EXOSC4, NOTCH2, FAS, RPL30, PTK2B, APC, IL3, UGT1A6, RPL9, DGKB, UGT2B4, ARHGEF25, PIK3R1, NUP155, IFITM1, POLR2G, COL11A1, GNA12, AK1, LRPAP1, PSMB9, UBR2, EIF4A3, ANAPC1, CLDN12, MAPK9, PSMC5, SLC2A3, TLL2, MAPK1, RELA, IFIT2, PSMD8, PER2, CPB2, UGT1A1, PSMB3, GTF2H1, FBXW8, MAPK10, GAST, TAF12, CSF3R, ARHGEF2, GALNT3, PSMF1, PTEN, POLR2A, PSMB6, RPS26, SPCS1, CPSF1, CHST5, ARHGDIG, YES1, PSMD7, SLC25A5, TRADD, HNRNPD, OPN5, RPS27A, DCX, KCNJ1, LCK, CDKN1B, DCT, PRKX, CDK6, EZR, MT-ND5, MCM2, RPS6KA2, PTTG1, H2BC13, DGKI, ATP7B, ATP6V1H, HLA-DRA, RPS6KA5, GJD2, BTRC, RPL18, POM121, ITGB7, BMP2, PSMB8, LSM2, MDM2, NDUFB5, POLR2L, DUSP7, H2AC6, PIK3CA, LILRB5, PSMC1, SPTBN5, PSMA2, ACTN2, SGO2, GABRG3, SLC43A2, CHST13, POLE2, C5AR2, SCP2, ADCYAP1R1, YWHAE, ADCY9, PLPP3, GNG2, CYP27A1, PRKCB, UBA52, ROCK1, ATP4A, H2BC17, SLC16A3, ATR, CAMK2B, B2M, PSMC2, PRKAR2A, UGT1A9, TGFB1, PPP2R5D, RBMX, PRKAB2, H2BC5, H4C15, IGFBP2, CALML3, RPL18A, H2AC20, NAPA, STAT5B, PLA2G4E, ALDH1A3, MRC2, GPAT2, TAS2R7, ARF6

Column: mmc8.xlsx-Data_S7_Curated_geneset_list-Unnamed_50
Genes (282): NPBWR2, PSMD8, POMC, LAMC3, MAVS, MAPK10, MAPT, CAMK2D, NCK1, WRAP53, RRAS, ITPR3, SRC, NFX1, RASGRF1, WAS, BTRC, PRKAB1, TGIF1, PEDS1-UBE2V1, RAB11A, FBXW11, GNB1, KCNB1, SKP1, PIAS4, TRAF6, GNG2, HNRNPF, FOXO4, RAD51, CDH2, NFKB1, GTF2H2, PLA2G4F, BCL2, THEM4, VPS37C, RPS27, COL14A1, LAMA3, PSMA3, PRKACA, RPL27A, PSMD12, HLA-DOB, MGAT2, PSMB4, DCP2, SLC2A4, NCOA3, H2AC4, MCM3, CSF2, PIK3CD, RBX1, POLR2A, NDST1, UTS2B, TRIB3, PRKCB, FGF18, FBLIM1, PRKACG, RAC2, PEX19, NDUFB6, DUSP3, ALDH3B1, PLA2G4A, PSME2, FBXO6, CACNA2D4, PPP2CA, H3C15, POLR2B, RPS6KA3, DLG1, MAGI3, ITPR2, SELE, MAPKAPK2, NUP153, YWHAE, RPL19, PIK3R2, SLC4A3, PSMF1, MUC19, KCNJ2, H2AC18, NFYA, FGF22, SP1, CXCL5, CASP6, DGKA, PSMB2, POLR2I, ATP1A2, MAP2K1, G6PD, H4C4, PF4, NUP93, MSH2, CDK4, PRKAR1B, FGF5, PRELP, MAOB, BMP2, ATF1, RPL18, CSNK1D, SDC3, GLI2, WWTR1, TGFB3, RLN3, PSMD6, UGT1A3, TRAF3, CLDN10, ADORA2A, TJP1, CALML3, UBR4, GAPDH, PLCZ1, PSMC3, ADCY4, H2BC21, NR4A1, GNA13, SORCS3, NGF, CS, SLC44A3, H2BC13, NDUFB10, CD4, CXCL12, GCNT1, PSMC6, CUL5, CALM3, CHRM1, REL, NR1D2, NUP107, PTPN6, PPARA, GJA5, FKBP14, TAS2R13, RPL10, RHOH, PSMD13, NOTCH3, HGSNAT, VPS36, ITGAV, PSMA1, LPAR3, FASLG, SGO1, AKR1D1, GBA3, PPP1R12B, PRPF8, EP300, CHEK1, CD3D, MMP7, MT-ND6, MAPK3, LAMB3, POLR2H, ATP5F1A, GALNT8, NFATC4, RPL18A, HSP90AA1, UGT1A5, SLC35D2, PIK3CG, SHC3, RELA, COL9A2, CDC27, GAA, H2AC8, MAP2K7, PSMB9, FGF4, GAMT, CPAP, FPR2, NUP210, SLC25A4, IFIT1, MAPKAP1, ATP6V1H, ATP10A, MAP3K2, CEP290, GTF2F1, APH1B, LTC4S, TNFRSF14, CD59, GABRR1, NFATC3, MAN1C1, PPP2R1B, LONP2, GABRA5, COL1A1, OR9A2, CPT1B, GH1, GSTO1, PIK3R1, CCR10, HSPA1B, GATM, OAS3, PSMD9, PPAT, GNAI2, LCP2, SLC38A5, ARPC1A, RPS6KA1, LIPF, UBA52, SCN3B, UCK1, C2, ORC2, DGKG, ADRB1, ARAF, AP1S2, PDE6C, SLIT1, UBE2N, PICALM, ELK1, PSMB10, PRPH, POLR3B, LSM4, ZNF555, KIF2C, NUP62, PLCG1, HLA-F, MMRN1, IFNA1, PRKCG, IGFBP3, H2BC15, REV1, AGPAT5, ADCYAP1, NEDD1, GNB4, LAMC1, HS3ST3B1, ITGB8, PSMB7, CYP1A2, PLCE1, TAF13, PSMC2, CYP2S1, XPA, CD46, CSNK2B, CYP27B1

Column: mmc8.xlsx-Data_S7_Curated_geneset_list-Unnamed_51
Genes (267): LCK, TRAF6, G6PC1, CBLC, CDC25C, IFNA1, RPL28, HS3ST3A1, TRIM25, PRKAB2, EPB41L1, SEC61G, CAMK4, TLR4, GNAI3, IGFBP4, GTF2F2, HSPD1, CALML5, GNG12, RPL21, MUC15, EP300, DHX38, SIN3A, KLRD1, HLA-DPA1, NOTCH4, PARVA, PRKAA2, SLC2A5, PYCARD, DERL1, GJA8, FGF23, XCL1, H2BC14, OR2A14, CDC42, SLC25A4, UBE2L3, CTPS2, SESN1, HABP4, KCNC2, MAPK7, TGFBR2, PSMD10, PSMC1, GSTA2, TBP, ATF6, GPI, CCND1, CDK1, CYP26C1, PIK3CG, HDGF, RELA, PSMA4, PPP1CA, RAD51C, RPL10A, KCNJ3, RPL36, HSPA8, PRKACB, ADCY6, COL9A3, H2AC18, PRKAG3, HLA-E, PSMB3, ATP10D, SNU13, PDCD1LG2, FCGR2C, DAXX, CNDP2, GGT6, IL4, DGKH, MAP2K1, RPL18A, NR1D1, PF4V1, GABRA6, ARAF, ABCA2, ODC1, ITGB1, GTF2H3, IFNE, IFIT3, AP2M1, CCL4L1, SLC25A5, RASGRF1, VDAC3, XCR1, POLR2I, CPT2, DTNBP1, PROS1, ADORA2B, ITPR3, POLB, PARD6B, YWHAG, UGT2B17, FBXO4, MED1, MET, BIRC2, DLG3, GH2, H2BC13, CASP2, PLCG1, PIK3R1, GPC3, DEFB126, ADH7, PIK3R5, DCTN1, RPL19, ATP5PF, MCF2, SKP2, NRAS, XPC, CENPQ, PPP2CB, SLC1A4, RPL11, CDC25B, FOXO1, LAMA2, GRK1, CRK, NPBWR1, CERK, WIPI1, GSTK1, ADRB2, HSD17B12, TCF7L2, MYBPC3, CUL1, NDUFC1, NFYB, HBEGF, TGFB2, GRB2, H3-3B, TUBB6, PSME1, ADCYAP1R1, POLR2C, SPC25, PSMD9, CEP63, AQP7, TAS2R19, CAMK2G, PSMF1, MED10, SLC23A2, DOLPP1, IRS2, DDX3Y, GNA11, MAPK1, RASGRF2, GCG, WAS, FZR1, SCT, PSMD1, PSMA2, AXIN2, CLDN8, PSMC4, DGKI, VDAC1, NUP133, ST3GAL5, GABRR2, UQCRB, ALDH3B2, SLIT3, H4C1, ETNK1, NDUFB7, GCDH, BMP7, PSMC3, COLGALT1, H2AC20, GALC, GLI2, IP6K2, ECH1, AQP10, PSMD6, SLC9A8, CASP7, HRAS, IRAK4, CNTN2, RPS6KA2, B3GNT8, MCM4, GNG2, PRODH, KIR2DL1, OR52E2, TGFB3, H2AC7, MMP8, H4C6, NTSR2, PI4KB, FPR1, EGFR, APC, COL11A2, TP53, PSMD13, MAPKAPK2, PLCG2, ATP6V1G3, H4C16, LAMA4, PDE6D, LILRB4, CD3E, CYP4F2, H2BC15, POLR2J, PTPN6, ORC4, KRAS, CSNK1E, RPS27A, GCNT1, PSMB8, ZNF569, HYAL1, ALDOA, PSMB10, HNRNPH1, NFKB2, POLR3E, AP1M1, PSMB5, CD8A, NDUFA1, PLCB2, CYP51A1, LAMC2, PDPK1, MAP2K2, TNFRSF10B, PSENEN, GNB2, DCK

Column: mmc8.xlsx-Data_S7_Curated_geneset_list-Unnamed_52
Genes (271): CXCL8, PRKAG1, RBBP8, ATP5PF, GSK3A, CACNG4, ST3GAL6, MIS18BP1, RPL19, EXOSC9, STAT5B, NUP58, TIAM2, PRKAA1, LYN, AP1S1, COX7A2L, MDM2, PSMA3, COX6A2, FOXO3, ATP6V1E1, GGT7, CASP3, UBA52, MUCL1, COL21A1, RPL29, SLC5A1, PRKACA, GPAT4, TAB2, PRKCG, G6PD, ORC5, H4C4, ALMS1, KCNJ11, TAS2R10, PSMD10, RPL22, STX2, H2BC15, NDUFC2, TPM3, NMT1, RAB31, NFKBIB, GTF2H1, PIK3R3, CLCF1, RELA, HS3ST2, ALYREF, CALM3, KCNJ4, PLCZ1, RPS28, PTCH1, NRG4, C3, RPL21, POLR2D, IRS1, RPS6KA1, ATP5ME, CDC25C, ALDH4A1, PSMD11, SLC7A8, RPL12, THBS3, CX3CL1, CAB39, RPL26L1, IFNA2, RPS27A, CLDN16, PDGFD, NPBWR1, OGDH, PPP2R1A, NPAS2, ADCY3, SCTR, ALG10B, MAP2K3, H2BC14, ADCY1, TUBA4A, SHC1, SH2B2, CD8B, CCL24, FGF14, GLI3, GTF2H4, NDUFA2, MAOA, FGF18, FBXO3, E2F3, CSK, VDAC2, POLR2K, OR51B5, ITGA10, CDC25A, OMD, RPN1, ADRB3, TUBB6, AKR1C2, H2BC26, FAS, RALGDS, TAOK1, ATP2A1, PSMC2, CLDN6, MCM5, GCGR, LAMA5, CYCS, NUP107, PIK3R1, PHOSPHO1, NT5M, PSMC1, PPP2R5B, H2AX, GAST, PTPRM, CASP8, IFNA1, UGT2B15, CYP7B1, ADCY8, CD4, NLRP1, PSAP, PDE4D, TUBB2B, CDC20, AP3B1, GNG8, MAPK1, DHFR, PRLHR, MAP2K2, MAPK8, HELZ2, CNOT10, HIP1R, CRH, PRKACG, FPR2, MKRN1, TBK1, AMHR2, PSMD6, HLA-DPB1, KRAS, TCEA1, GJB1, DNASE2B, CLOCK, ADH6, MMP9, EXTL3, UGT2B10, SUMF2, PSMC5, MET, AHCY, YBX1, PSMB9, CEP70, HLA-DRB5, PSMA5, CHSY3, POLD1, H4C12, RPS6KB1, HSPB1, PLA2G4E, B3GNT4, MAPK3, CASP9, IFNE, YWHAB, TLR9, IL5, TGFB1, UGT2B17, CYP4F3, PIP5K1C, GHR, RPS6KA3, CD3G, GABRB1, PIK3R2, NHLRC1, MYO9B, GPCPD1, ACVR1C, CD40LG, NFATC3, NDUFB8, CCNH, GNB3, PLCG2, PSMD2, RASGRF2, PSMB6, OR52J3, ANAPC1, NFATC2, PSME1, C1S, IDH2, TGFB3, TNFRSF10C, PIK3CA, NFKBIA, GGCX, PLIN1, H2AC20, GRP, ZNF570, PLCB2, CHRM2, TPM4, SERPINF2, LIMS1, OR6B1, ADCY7, LILRA1, CBLC, PPP2CA, NUP37, TRAF6, POLR2J, XAF1, PSMC4, RAC1, PAK5, SLC1A5, IGFBP5, SLC23A1, CDK4, ALDH9A1, CD9, FN1, ACAD8, DNM1, HRAS, NUP35, CCNA2, PRKCI, PSME2, RLN3, PIK3CG, PDE1A, PSMB4, ASAH2B, HNRNPH2, BTRC, TUBA1C, TGFBR1, DGKQ

Column: mmc8.xlsx-Data_S7_Curated_geneset_list-Unnamed_53
Genes (272): SEMA4A, VAMP8, HNRNPK, IDS, NDUFS1, UNC5D, ATP6V1B2, HJURP, STING1, HLA-DRB1, NCOA1, NCK1, PPP2R1B, RPN2, CDT1, SGCD, FOXO4, ALDH3A2, SULT1E1, RBX1, PRKCB, CD247, UGT2B7, SDHA, PSMC3, DFFA, AGA, TNFRSF14, PSME2, RAP1A, IDH1, NTN1, PROC, RAB11A, BGN, MDM2, GJB2, PSMB7, CLDN23, RAN, HRAS, CSH1, INPP5E, PAOX, PSMA4, THBS2, GEMIN5, SDC2, OR2F2, RPS6KA2, RPTOR, PDGFC, PIK3R5, GNAI1, QTGAL, NECTIN4, PDE1B, PSMB5, MAP2K6, PRKACB, RPS6KA6, CD8A, ATP6V1A, COL25A1, ANKRD1, CXCL12, TNKS, SP100, LTBP1, STK24, POLR2C, CALML3, PRKCD, PSMB10, ARHGAP10, MMP10, AGPAT3, LAMB1, AKR1C1, SLC37A4, OSMR, TFB2M, SMPD1, PTK2B, POLR2L, ARPC5L, RAD21, GRB2, LCLAT1, PSMD3, ALDH2, CCND1, GALNT14, KCNJ5, PCBP1, C3, B4GALT1, MAPK11, UGT2B15, RPS27A, GLS2, TUBA1A, PSMC2, NDUFA3, ADCY8, OCLN, TOMM40, PRKX, MAPK8, PUM1, PTCH1, GLI3, CDH1, POLR2E, RAF1, ACTC1, CKMT2, ATP2A2, PSMD12, IGFBP6, PRKAR1A, FGF17, ZFPM1, OXER1, LTA, SERPINE1, MAP3K3, NUP85, TBL1XR1, VDAC3, CACNA1S, SPHK1, CCNA1, NFKBIA, NR4A1, GABRB2, PPP2CB, SLC31A1, RPL21, PYGB, AOX1, TUBG1, MAP2K3, FPR3, RALB, PDE6A, SELP, RPL13, SLC9A6, H4C6, POLR2K, OR51L1, CCN2, HSP90AA1, OBSCN, MAPK9, ATP8B4, TRAF5, HS3ST1, PSMC5, GGT5, NPBWR2, NLRC4, IFNA2, NDUFB9, GNB4, OCRL, CLDN2, IDE, STAT5A, GABBR2, GSK3B, RRM1, LILRB3, AP2S1, LYG1, PSMB8, ITGA10, TAB2, GTF2H2, MAP3K14, UBE2N, ST6GALNAC5, POM121, KLRC1, SLC25A6, RPL31, KLHL20, KCNS3, ARHGEF9, TAS2R31, SLC5A2, SGMS1, SOCS3, CRKL, TCF7L1, ADCY9, DNM2, PIK3C3, HCK, PSMC6, MAOA, PSMF1, CRHR2, CYP4A22, PIK3R2, RPS6KB2, SLC1A6, RPS29, SPHK2, RPL23A, TRAF6, NFATC1, IFNG, CDC20, CD6, PAK5, H4C11, TGFB3, RPS3A, FGF3, PARD3, UBA52, SEC61A2, TP53, NRF1, DUSP4, RPA1, OR52E2, NFKBIB, SHH, CYCS, EXOSC10, NCOR1, SRC, OR10J5, H2BC14, LIN54, ARFGAP1, TYROBP, NFATC2, IFNA4, MAP2K1, GNG3, CRAT, GHSR, HLA-DQA1, OFD1, H2BC13, PIK3CG, PAFAH1B1, DDX39B, PPM1A, ITPR1, H2AZ1, PFKP, MAPK3, POLD2, PSMD11, UTS2B, AKT1S1, DNA2, CDC26, ELOC, PIK3CB, UGT2A1, VDAC1, MCM6, SLC35A3, PSMA6, CSF2RB, ITPR2

Column: mmc8.xlsx-Data_S7_Curated_geneset_list-Unnamed_54
Genes (264): RIPK3, FGF4, UGT2B4, RIMS1, PAK1, PAK2, STAT1, GTF2H3, PSMD13, UBE2J2, C1QB, HNRNPL, IFNA4, G0S2, COXFA4, COL1A2, RAP1A, HSCB, SRSF1, PSMC4, BCL2L1, NUP214, PSMD6, RPS6KA3, MCM8, MAP2K2, CASP3, ARAF, SGCD, IL3, TCIRG1, TGS1, IL12B, H2BC15, PRKACG, MSH3, MYH3, ATP5MC3, H2BC9, CSF2RA, DNAJC6, H2BC5, YWHAZ, RBM8A, HKDC1, POLR2F, IDUA, SLC44A1, AGPAT4, PLA2G2D, ST3GAL4, PSMD1, ACACA, PTPN1, CYP1A1, CACNB1, PPP2R1A, ZNF595, COL27A1, CCND1, OR1L8, CREB1, CFD, HLA-DQA2, PSMB6, FOXO4, HAPLN3, SOS2, PYCR2, SGCG, PSMD12, FLOT1, PGLS, PSMA7, GCLC, IL1RAP, ALDH3A1, RNF144B, HSPB1, CDC25A, EDC3, INPP5D, GNAI1, PPP2R2A, IFNGR1, MAP2K6, RPS6KB2, STRADB, IFNA5, MYD88, H2BC13, H4C3, SLC5A3, SKP1, PLN, ITPR2, GCG, H4C12, DOCK1, PHLPP1, ALDH1A2, OR52J3, MAP3K14, GK, GRPEL1, GNG4, DRD1, DYNC1H1, PLCG1, OPHN1, OPN3, HRAS, HLA-DPA1, LEFTY1, MAP2K1, PYGL, PRIM1, PTEN, CCL4L2, KLK3, TRADD, GJB3, TGFBR1, P2RY10, FABP3, RANBP1, UQCRQ, UCK1, NRAS, SULT1A2, FOS, GRB2, LCK, PPARD, RPA2, HLA-A, RAPGEF3, KL, ACTG1, NPHS1, CD8B, OR51A7, KRAS, RPL10A, PSMA8, PIK3R1, ST6GALNAC4, NFATC1, KCNJ6, MAPK9, HDAC11, THBS1, MAP2K7, ADORA3, SDC1, PSMC1, CXCR5, UBE2D1, PCBP2, ITSN1, RPL22, TUBB, BMP8B, GSK3B, FMOD, CYCS, ROCK1, SDHA, CREBBP, MMP11, PLCB1, E2F2, RHOH, FYN, RAPGEF1, RRM2, AP3M2, TJP2, CCT6A, SRPRB, UPF2, FGA, CD4, IRAK4, CLDN17, ITPR3, LEP, ATP6V1B1, HDAC3, PSMB8, CP, GALM, LAMA4, DHRS4, PRKCA, PSMD4, LAMB2, SEC13, PIK3C2B, OCRL, MAOB, IL1B, GABRB3, TRIB3, TRAF3, TRAF6, PDPK1, UBA52, TNPO1, PSMA5, TIPARP, CXCR3, CCNE1, RANBP2, CEP76, TPM4, MAPK8, CLDN1, SSNA1, ALDH1A1, RPL15, RPL24, GBF1, CWC15, FGF18, CCL16, POLR2L, UBE4B, RAF1, NDUFB10, WNT16, GMNN, ATP2A3, KIR3DL3, UBE2S, SLC1A7, GNAI2, UBA7, POTEM, IL20, NPFFR2, MCM7, ATP6V1A, RPS27A, HPGDS, TP53, RPL32, MYDGF, SQSTM1, SMPD2, H4C15, GLRA3, PSMC3, NDUFS2, S100A12, ELOB, PSMC6, HLA-DRA, PRKAR2A, GALNT12, PVR, POLE, CALML3, CACNG5

Column: mmc8.xlsx-Data_S7_Curated_geneset_list-Unnamed_55
Genes (254): FGF1, LAMA5, GABRG2, MARCKS, DFFB, RIGI, FGD3, UGT1A5, GCGR, UBE2D1, NUP188, ACSL5, CD3D, FGF19, PSMB7, WEE1, CLDN20, TNFRSF21, PSMB1, NUP153, PABPC1, IFNA5, CDC40, PLEKHG2, H2BC15, SGCA, RHEB, SLC25A12, GNG5, MAP2K2, PIK3R2, ADCY6, PPP2R1B, NRAS, PSMD1, CSNK1D, ACACB, CHPT1, TAAR6, SULT1A1, RPL26, SNAP23, OR1N2, APH1B, SKP2, ATP6V1E1, CEP290, GRAP2, TP53, LAMC1, CACNG4, PTPN6, ARHGEF9, RPS27A, H2BC3, VCAM1, HCK, CDC6, CAMK4, ITGA10, H2BC14, RANBP2, HSP90B1, TLR7, CACNA2D4, ODC1, PSMB9, POLE2, HTR3B, ANAPC1, CCNE2, GNA11, CDKN2B, S100B, CACNB2, GPI, CYP3A43, RANGAP1, PSMC4, FBXW11, GUCY1A2, DPYSL2, ATP6V0D2, CLDN9, PDGFC, RALA, FGF17, DYNC1I2, HMGA1, PELI2, AAAS, PIK3AP1, AMH, DDX23, EPYC, CASP9, CREBBP, OCLN, ANAPC2, SYK, ADCY9, TLN1, LRRC4C, EGFR, GBA1, ALDH2, PSMC2, RPL34, PIK3CG, CRK, SLC18A1, TAB2, PSMC5, YWHAZ, MAPK14, PRIM1, SMO, FURIN, CDH1, B3GNT5, SERPINE1, CXCL8, L1CAM, TRAF2, SLC3A1, KLRC2, RPL23A, PRIM2, PIK3C2G, H4C11, MAPK3, POLR3A, PSMF1, CCNC, GJB5, PSMD5, OR2H1, PLCB3, CCNE1, VWF, LAT, PDE1A, H2BC9, RPA3, UPB1, WNT16, BLNK, SGCG, HNRNPU, CYP39A1, IL1B, ARHGEF12, ITSN1, RPS27L, H2AC12, ST6GAL1, AGRN, GNPAT, DOLPP1, DYNLL1, PLK1, CCND2, ALDOA, SLC6A1, PYGM, ZNF425, NFKB2, GCLM, SERPINH1, UBE2D3, ATP5F1D, WWP1, PIGW, GALNT9, ORC1, MLST8, MAPK10, GNAI2, HLA-DRB1, B3GNT2, SEC61A1, IGSF5, ARHGEF4, TGFB2, ACOX1, MCM10, NDUFA5, ELOA, PSMD13, MMP13, DOCK1, PRKAR1A, SLC32A1, HLA-DRB3, DNAJC3, PSMD2, PRKAR1B, MGRN1, UBA52, PRLHR, PGLYRP3, POLR2G, MYH2, NDUFC1, ANAPC13, ATP5MC2, PIK3R5, ATP6V1B2, ADRA1D, FABP5, PSMA6, PSME1, GALE, KCNJ8, DCPS, OR51S1, SHTN1, ACTC1, NDUFS3, AGXT2, STK26, ITPR2, YWHAH, PLCG2, SPCS3, GABBR1, NECTIN1, PRKAA1, PIK3CA, NUP133, OR51L1, KRAS, DRD2, VEGFA, GTF2H4, UGT2B17, RPL17, ACTB, CHMP4A, H4C8, MAP2K7, BDKRB1, CSNK1G2, IFNA6, SRSF2, CD40, CDC42, CD44, SUMO1, PIK3R3, PLA2G2C, NCK1, ADH7, PI4KA

Column: mmc8.xlsx-Data_S7_Curated_geneset_list-Unnamed_56
Genes (249): RPL24, CDC20, LSM1, ULBP3, COX6A1, EXOSC5, PSMB8, TRAF2, IL1B, LY96, UBE2D2, RHOA, NELFA, PIK3R1, CD3E, MYH4, RPL3, GPD1, DOCK2, UNC5A, B3GNT9, B3GAT1, PELI2, CAMK2A, BCL2L1, MAPK4, PLOD3, PSMC3, PSMB2, PPP2R5D, LUM, PRIM1, F11R, TAP2, VCAM1, YWHAZ, RPL35A, PSMC5, ARSK, PDGFA, DLD, GALK1, MAP3K7, RBX1, ITPR3, ZYX, MAP2K1, NLRP3, TNF, PSMD6, MAPK11, BTK, XCL2, PPP2CB, PIP4K2A, ITGB8, IFNA7, RELA, ST6GALNAC4, H2BC14, CEP63, DNAJC3, CYP1A2, PDCD6IP, NFKB2, S100A12, GHSR, PDE1B, PSME2, PSME1, RNASEL, OR1N1, PIK3CB, FASLG, XPO1, ADIPOQ, PTGDS, PAK1, SLC3A2, PAX6, IRAK2, SAA1, ADCY2, PLCB1, ST6GALNAC2, SMPD2, HDAC10, GSK3B, PSMD2, PRKAR1B, GNAI3, PKP1, MAPK12, H4C3, CEP41, NF1, ATP2C2, ADRA1B, RPS27, BMP5, CACNB3, TGFB1, AK5, GNA15, BLM, PRKAA2, NDUFA6, INPP5J, POLA1, TGFBR2, MMP14, PCF11, ADCY7, WEE1, PRKCE, SUMF1, NME1-NME2, ITGA8, IL6, ATP6V0C, PSMD7, ARHGEF18, PSMC6, CPSF1, PELI1, FGF2, PSMD3, POLH, NRAS, SLC6A2, CALM3, CRB3, CCNE2, MAT2B, CCND3, SEMA3C, ATP6V1C1, ACOX1, HLA-DPB1, RPL18, PEX2, GSTA5, FFAR4, PRIM2, SNX5, CSNK1E, RAP1B, UBE2C, SGCA, POLR2H, H4C2, PRPF18, POMC, NTSR2, MYLK, UGCG, CDKN1B, INS, GABRG3, SRSF3, PAPOLB, SH2B2, PRKCA, VIP, PXN, DHRS4L2, PSMA7, GNG7, PGAM1, TGFBR1, RPS3, NECTIN2, ANAPC4, IFNA6, CD7, KCNJ9, RPL27, LYG2, DPYSL3, JAML, RPS6, PDE1A, KL, SPTBN4, CLDN11, H2BC9, FAS, IFNB1, UTS2R, ARSA, ARHGEF3, OR51F2, RASGRP1, RANGAP1, CRMP1, NPB, CDK4, ORC2, CDC42, HLA-DRB3, H3-3A, C1QA, PPP2R5A, ADAM10, PIK3R6, SULT1A3, FYN, TXNRD2, GNPAT, PNPLA2, MYBPC3, PLEKHG2, GNPNAT1, PLG, DRD3, DYRK1A, DNAH1, SLC16A8, COXFA4L2, SLC18A2, ZNF483, RCHY1, GP6, FABP6, FZD2, TUBAL3, NDUFC2, NUP43, PLCG1, UGT2B15, HCK, SLC34A3, NAPA, SEH1L, MED31, NDUFV1, TJP1, BRPF3, KALRN, PRL, TAP1, APH1A, TIMM50, HAND2, GSTK1, OR51A7, ECSIT, PSMF1, PSMB10

Column: mmc8.xlsx-Data_S7_Curated_geneset_list-Unnamed_57
Genes (243): GALR1, CTSD, NDUFA7, IBSP, SPC24, PSMB1, POLE, OR52R1, GABRR1, PRLR, ORC4, ITGA8, RAPGEF4, HLA-DRB5, ARHGDIA, FHIT, PSMB3, RPS2, SRPRB, KCNJ10, NDUFS1, PRIM2, PPP2R5B, IRAK4, PDE1B, G6PC2, RELA, NLRP1, SF3B6, FGF19, PPP3CA, ANGPTL4, RDH16, MAPK14, UBE2D3, PSMD4, DCP1B, A1CF, SGCB, H3-3B, RPS27A, NPW, H3C13, DLAT, VEGFD, RAP1B, DOCK3, GIT1, NOD2, PLA2G2D, ARHGDIB, NR0B2, NELFE, SRSF4, PLK1, RPL37, RBX1, DPY19L2, ACADVL, PMPCB, PDPK1, GLA, EGFR, SOS1, GMIP, PLA2G4E, PANX1, CDC6, CLTA, NUP43, GMPR, PIK3R1, S100B, USP9X, C2, TANK, CEP135, ADCY6, RPS6KB1, SOS2, RPL18A, SMAD9, CBLB, PSME2, IRAK1, MYH7, SLC6A3, EGF, BBC3, VPS4A, MAG, GLS, RAC1, MAML2, INS, CSNK2B, MYH7B, CD5, GAB2, PIM1, MET, ZFP1, HGF, ARSB, KCNH4, TYROBP, PRKAB1, SMOX, MDM2, LSM3, ATP6V1B2, CDH1, VIPR1, CEP70, CMPK1, SULT1C2, TREM1, CACNB4, TK1, CYCS, ACTN2, TPM3, OCLN, GCNT3, PLCG1, WSB1, MMP15, ACAN, POLR2A, GNAL, SLC44A2, CRKL, PSMD6, ARAF, PCSK1, PXMP2, H4C5, CDK6, H2BC17, PIK3C2A, APLNR, RPL3L, BMP6, ARHGEF2, PSMF1, CYC1, POLR2I, PSMB9, RPL26, FABP7, YWHAE, H4C8, CD3G, OR51S1, MAGOH, MOGS, RAE1, RAC2, IRF7, AP1S2, LAMB1, PFKM, IL1R1, PSMC4, NHP2, PSMD3, NDUFS4, SLC35D1, ADCY5, GNG7, MED30, FURIN, RPL30, CERS4, COXFA4L2, CYP2A6, GNAI3, PSMC1, BUB3, E2F1, TLR8, GNG10, ST3GAL3, CDC5L, KRAS, UBE2K, NUP62, IFNA7, CCNB1, STARD6, H3-3A, PSMD8, COL23A1, PSMC6, GNAQ, SLC4A1, ICAM2, IFNA8, GALT, PRKAR2A, CLIP1, CYP1B1, CX3CL1, FGD1, VEGFB, ADRA1A, PDGFB, RB1, CACNA2D4, ATP6V1C1, PLCE1, PIK3R3, OR7G2, PAK1, CAMK2A, LDLR, OR52B4, PSMD1, ULBP2, ST6GALNAC1, GNA11, KIR2DS4, ATP5MC1, SLC25A10, RPS6KA4, PRKCB, PLEC, HDAC7, DRD5, TAP2, CDK4, ATP6V0C, FGF22, NCSTN, PELI1, P2RY10, RSU1, NUP107, PLA2G12A, LPCAT4, MAP2K2, CUL1, GPD2

Column: mmc8.xlsx-Data_S7_Curated_geneset_list-Unnamed_58
Genes (234): RALBP1, CHST6, BUB1B, GNG11, PPP2CA, UQCRH, PPIA, DEFB105A, OR51F2, SSX2IP, EGLN1, ALG8, SULT2B1, CHIA, ARF1, RAF1, EGF, DDB2, PIK3CD, NDUFS5, CDC42, IFNA8, ADAMTS3, PLA2G4E, HLA-DQA1, TOMM20, CUL1, ACTN3, SOS2, OPN1MW, RPL27A, MED14, ST8SIA4, MYH6, YWHAZ, NUP42, CCN2, NFATC2, PLA2G12A, UBA52, ADH6, MED15, PSMD2, RPS6KA1, SKP1, GNG5, TRIM25, PSMD1, PIK3CA, MAP2K4, ADCY1, MED4, TGFB3, HNRNPM, CYLD, KRAS, RHOQ, SEC13, H3C15, MCHR1, LEFTY2, H2BC17, PEDS1-UBE2V1, LIN37, PEX26, CACNG2, SLC47A2, RDX, MRPL13, MMP16, ERBB2, CCNA2, MAP2K3, IFNA5, TH, IFNA10, PIP5K1C, MAPK6, PIK3C3, SRSF5, CYP2A7, OR7G3, H4C13, PSMD4, TAPBP, NFKB1, MLST8, PSEN1, B3GNT7, SERPINC1, ORC5, ZNF519, RPL4, CXCL12, NME5, CHMP2A, CCNC, PRKACA, ATP6V1B1, CDKN1A, ELL, ADCY7, EIF4G3, ISL1, GLB1, STAT1, ITGB3BP, NDUFS2, MAGED1, HLA-A, AGT, PLCB4, ADRA2A, BLNK, TRAF1, PDPK1, EDEM1, MYO18A, HNRNPA1, SIGIRR, FBXO2, PSMC5, SAA1, CAMK2B, VTN, PRKAB2, GNA12, C1GALT1C1, SF3B5, FAM13B, H4C2, CSF2RA, PIK3CG, SLC4A2, ADAMTS8, SGO2, GNA11, CALM3, SLC6A6, CHRM3, GNG13, NAIP, AP1M1, POLR3K, CSNK2A1, PSMB4, C1R, F11R, RPL37A, ACSL5, PDGFB, PPP3CB, POLR2J, ARSJ, VIPR2, RPS27A, CCL2, OR52I2, IRAK1, FMO1, CXCR4, PSMB10, KCNJ11, CYCS, VCAN, PTEN, SIAH1, EPO, MEF2A, UGT1A9, PSMC2, CLTC, PPP2R5C, ATP6V1D, GPAM, DHTKD1, MYO10, CD247, IRS2, GNPTG, CPSF3, PSMD5, DLL4, B4GALT5, CTSB, OR4X2, ULBP1, PRKAR2B, SRC, E2F2, DAD1, CBLC, RPL27, PALS1, CEP57, KIF5B, KCNH3, H2BC9, RAN, SGCB, BDNF, OFD1, PSMD6, PPP1R12A, MYH14, GNB1, CYP2W1, TK2, GAPDH, IL23R, H2BC21, POLR2B, GABRR2, PDE1A, PMAIP1, CDK11A, LAMB4, PECAM1, PSMB2, RPL19, CENPN, PSMD9, ARHGEF6, YWHAG, SLC7A11, ITGA10, GLUD1, ALDOB, NMUR1, PAK3, ATP5PB, NDUFA8, POLE2, SKIC8

Column: mmc8.xlsx-Data_S7_Curated_geneset_list-Unnamed_59
Genes (239): FBXW8, GNAI1, GPAT4, POLR3D, PRKCA, CD8A, STX12, UBA52, KPNA1, DHX58, RPL21, CPSF2, ENO2, WNT1, SOD1, ACSS2, ATP6V1E1, ADH7, ADAMTS2, YWHAE, GPC4, PSMD6, PLCB2, AURKA, POLR2C, IFNA14, TEX12, STEAP3, BIRC2, B4GALT5, CARD11, CYCS, GPAT2, FAM153A, NDUFS3, OR51E1, PDGFD, ACSL1, GLCE, H2BC21, MYH9, CACNG2, PRKACB, PARD6A, ITPR2, STAT2, TP53, ABCB4, SRSF6, STAT1, CCND2, H4C14, PLCG2, TSPYL2, SEMA6D, PDE7B, OR52R1, NOD2, TNR, RASGRP4, PDIA3, PIK3CB, RANBP2, PEX3, ACD, CAMK2D, RPS6KA2, UQCRFS1, RPL28, NCBP1, SGPP1, ST8SIA2, HNRNPA2B1, CNOT8, NAGLU, PPP2R1A, HLA-DPA1, PSMD2, UBE2L6, RPL38, VHL, CCNA1, PPP2R5D, TBL1Y, SLC6A7, UBE2D1, CD160, SLC25A1, GNS, NFKB1, LAT, CCNT1, ITGA6, CSNK2A2, GPR83, H4C1, PIK3R3, PDGFRA, PSMD7, SNRNP40, ADAM17, COX7A2L, RRM2B, C1S, ADRA2B, CCNH, RPS6KA1, FOS, E2F3, PDE3A, DDOST, TXN, PSMB5, PLCB3, HLA-F, PPP3R1, APBB1IP, SRC, MEF2C, ATP6V1C1, ADIPOQ, PIK3CG, PARP1, H2BC9, NDUFS6, H4C5, PDE1B, IFNA10, EGF, PIK3R1, PIK3R2, RDH5, MYL9, SULT2A1, ADCY3, HLA-DQA2, TBXA2R, PSMA1, ALMS1, UGT2A1, ERCC6L, SKP2, H2BC17, MMP17, HIP1R, CENPK, SLC25A31, IL12A, SGO1, LRR1, TBXAS1, MGAT5, MTOR, ALG12, NEDD4L, SIRPG, ATP8B3, TUBGCP6, PIK3CA, CKAP5, ALCAM, ATP5F1E, ATP6V1A, WASL, CHUK, CDH1, PSEN2, NUMB, CD55, FGF21, ZNF610, GNGT1, GLUL, GRHL1, ARSB, PRKAG1, KLF4, FBXW7, XCL1, PCYT2, SLC17A8, CBL, MAP2K6, EXT2, RPL17, CTNNA2, POLR2K, KIF2A, PSMC6, GNA15, GM2A, HLA-B, PAFAH1B1, SMAD7, C1QC, KCNJ12, CDH24, TRADD, RELA, RSPO2, CTNNB1, IFNA4, KRAS, SEMA5A, LNPEP, IFITM1, PSMD3, GAD1, MDM2, CTNNA1, PSMC1, G6PC2, AGTR1, MAGED1, PRKCB, CD4, PSMC3, LEP, SGCD, PSMD10, OR4B1, YWHAH, TOMM70, PIK3AP1, OR10A2, DEFB106A, PSMB3, A2M, RPL5, PTPN11, PDGFRB, PSMD5, GPER1, RPL30, RALGDS, GNB2, NDUFA9, PLCG1, FMO2

Column: mmc8.xlsx-Data_S7_Curated_geneset_list-Unnamed_60
Genes (229): PIK3CG, CUL1, E2F4, PSMC4, PSMC2, MYH8, CHST9, PARP1, ACTN4, PIAS1, OMD, PLCB3, TIAM1, SPDL1, CDK1, SHC2, PSMD3, PIK3CA, PPP3CB, SEMA7A, PRKCB, TUBA1A, RPL27A, TPMT, PPP1R12A, CXCL5, CXCL2, E2F3, CCNE1, PIP4K2C, CCNT1, ADIPOQ, STAT3, LDHA, CD47, PRKX, TIMM8A, CD28, FMO3, DAG1, SOCS3, CALR, H2BC12, GNB3, POLR2D, PRKACG, GPBAR1, SHC3, PIK3CD, HLA-DQB1, KPNB1, PIK3R3, TP53, SYK, TRIM37, CTRB2, AGRP, PDGFA, ANAPC13, PRKACA, HNRNPC, CYP26B1, HLA-C, PRKCD, GAD2, PLA2G4A, DCPS, MUC16, ATP6V0C, RPS6KA1, YWHAH, MLNR, PPP2R1B, TXNRD1, RPL15, GPD1, B3GAT3, PSMB6, POLR2L, WNT2, ATG5, MAP2K7, TPI1, MAPK13, RHOF, G6PC1, CLDN18, IFNA16, STK11, TUBA3E, SLC27A6, DEFB107A, ROCK2, ATP5MC3, NFKBIA, H3C1, TYK2, PTK2, KNL1, NLK, CD8B, UBE2E1, EIF4E2, PLCG1, PDE5A, GMNN, DNTT, COL13A1, RPSA, MANEA, PSMD7, C3AR1, SSNA1, MAML3, NFX1, KCNJ14, BAD, FOXO4, PLA2G2F, SRSF7, GABRQ, UGT1A9, PSMA2, CYP1A2, NFASC, UGT2B10, YIPF6, RAF1, SGCG, CCNB2, HADHA, SLC6A9, OR4X2, NDUFS8, NME1, UNC5B, RPL22, NLRX1, SPARC, CAMK2G, PSMD11, AGTR2, SNAPC1, WNT5B, PSMD1, PIK3R1, PSMD8, HSP90AA1, CCND1, DCTN1, PPP2R5E, PROC, ALG5, PRKCA, MAP2K4, RPS6KA2, CENPH, NFATC2, PSMB4, NDUFA10, FBXO6, PPM1L, OR10A5, RPL29, RPL39, FBXO27, GNAQ, CSNK2B, PAK1, DEGS1, POLR2A, PPP3R1, CD3D, IFNA14, PEX6, EP300, PANX1, ALDH1A3, NDUFV1, CHKA, RPL6, IL9R, MAN1A2, GNGT2, HLA-DPB1, MAP3K7, CALML5, IRAK3, PSMD4, IFNA2, AGRN, CDK4, LMNA, KIF3C, OR10V1, GNAI2, MAPK7, MAGOH, PNP, ACAP3, PRPF31, TCIRG1, SLC30A7, H4C4, PRKAR1A, SLC5A5, ARHGDIB, TLR9, PAPOLG, CCNT2, OR52M1, COX5A, CACNA1I, GOT1, ITPR3, UQCRC2, H4C13, RICTOR, DLK1, ZNF600, RPS6KA3, MAP3K2, MAPK1, RPL3, GNAI1, H2BC21, PUM1, ARHGEF11, CASP9

Column: mmc8.xlsx-Data_S7_Curated_geneset_list-Unnamed_61
Genes (226): POLD4, TESK1, ARSK, FES, LPIN3, DCC, KCNJ15, PRKG1, RPS27A, PSMC3, RPL31, PSMC5, NDUFV2, TCF7L1, H4C6, CCNT2, PLA2G4D, MOS, RPL41, PRKACB, PRKCD, PDGFB, PCNA, PSMF1, CHMP5, OGN, AKT1, OASL, PIK3R1, HAS1, POLR2E, H4C14, TNF, PRKAR2A, SIAH1, CXCL1, PLCG2, CAV1, ACTN2, RPL3L, BCL2, C3, TAAR6, PSMD8, CDKN1B, PSMA3, ARHGEF17, MNAT1, APLNR, PTEN, TP53, ATF1, PPP2CA, SSRP1, PLCB3, ACTN1, ALDH3B1, ENO4, ARHGAP17, TLR3, SHC2, SV2A, KCNB1, PLPP1, RPL7, UBA52, HLA-DPA1, TRIO, IPPK, CCND1, SLC36A2, SNAPC2, DNM1L, DHFR, SIKE1, DYNLL1, ATP5MC2, HADHB, WNT3, NRAS, HSP90AB1, GNB1, NDUFS4, TSC1, ZNF320, PPP1CC, RPL23A, RIGI, LTB4R2, MED21, PRKCA, TYMS, TAP1, HLA-DQA1, ADH6, NDUFAB1, CACNG4, MYH11, PRKACA, GOT2, PPP3CA, HDAC3, H3C4, POLR1B, OR4B1, H2BC17, UGDH, PSMD5, SLC6A6, CHMP4A, PRKAR1A, SNU13, STAT5A, TGFB3, GABBR1, CACNA1H, PSMB5, DNAJC6, PIK3CB, SHC1, CSF3, KIF5A, FGR, CX3CR1, PSMD12, GRAP2, H3C1, ALG9, PIK3R2, CXCL11, CD3E, DCTN3, ASB17, NUP155, MAPK3, RPL36A, PELI2, GNG3, OR52K2, E2F3, OR2AG1, COX10, POLR2B, C20orf173, ARAF, CNOT7, CACNG3, NEDD4, CEP76, IFNA17, PROS1, PRKCE, PRKAG1, PTGIS, HNRNPD, E2F2, GBE1, COX8A, CDC23, SNW1, SGCA, KCNMB1, ICAM1, PPARA, TRAF6, NFATC1, PTPN1, FBXO4, SLC37A4, TPM3, PTCH1, VEGFD, CCNH, CDK5R1, GMPPB, P4HB, PPIA, SULT4A1, GNAI3, PDC, GNG2, BAD, HMGCS2, GALNTL5, PSMD9, PLCB4, UGT2B7, GJA1, MTMR4, RAC1, RPL28, PSMD2, STX4, YWHAG, NCAN, DEFB108B, HPSE2, PLG, GNS, MUC12, GNAI2, PIK3CA, RPS6KA2, PLA2G4E, MPL, BUB1, E2F5, NRP1, PSENEN, HLA-E, MBD2, IFITM1, MAX, IKBKG, PTTG2, PLCG1, SLC6A11, PXMP4, G6PC1, MAP2K1, DNAJB9, CCNB1, PSMD4, RPS6KA3, IFNA16, PSMB7

Column: mmc8.xlsx-Data_S7_Curated_geneset_list-Unnamed_62
Genes (229): ADRB1, SLC2A12, RPL12, H3C13, GPT, PELI1, GINS2, DKC1, POLR2C, SMARCA5, YBX1, ZNF564, MYC, CALM3, CEP290, PSMD10, MYH10, PEX10, HSD17B12, NGF, PSMD13, POLR2F, PTGS1, GUCY1A2, SLC6A12, CDK5R1, KCNC2, SNAPC3, HDAC8, PNPLA4, S100A12, ZFYVE9, SRPRA, TSC2, AKT2, NFKBIA, H2BC17, PSMB8, NDUFV3, PRKACG, CASP8, HNRNPD, CTNNB1, RAD21, GLS2, FBXO3, ALDH3B2, RPS6KA3, ADCY8, PDGFRA, MAP2K7, CD200R1, CTDP1, HJV, BCL10, MAP3K7, MYH3, LCK, HRH2, SPRED2, CACNA1G, CAMK2A, PIK3CB, UPP2, HLA-DRB1, EHHADH, FURIN, ERN1, STXBP3, G6PC1, NCBP1, PSMD6, S1PR1, STAT5B, OR5P2, UGP2, KCNJ16, E2F2, SCN1B, YWHAG, HBEGF, PIK3R3, YWHAE, CALML3, CD80, H2BC21, COX7C, IFNA1, RPL29, BUB1B, DUSP10, COX8A, TRIO, OR7A10, KCNMA1, DCC, PSMC4, TAB1, MED23, BTK, VPS37C, MAP2K2, SUPT4H1, PRKCA, CDT1, PSMD9, ARAP2, CCND2, KIR2DS3, RPL7A, MBOAT1, NDUFS5, GNB2, RPL4, TLR4, DHX15, ACTN4, IL1B, MAP2K1, CARD11, UBA52, UCK2, AXIN1, MMP1, PPARG, GMPPA, C3AR1, POMT2, RPL36A, SLC7A10, HSPA8, LILRB3, PRKAR1B, HADH, PSMB6, FGFR1, NRXN1, GNAI3, H4C12, SUMF1, GGT1, PRKCG, CREB3L3, H3C4, CHST11, ITGA8, HLA-DQA2, DEFB110, SMAD6, PRKN, SOCS1, PPP2CB, PIN1, RHOT1, CD3G, AR, JAM2, PDE1A, GABRA1, PSMA4, PIK3R1, WNT5A, H3C7, H3C3, GUSB, IL17RD, CDKN1A, CD44, PSMC6, ADCY2, HNRNPF, ITGA2, UGT2A1, GAPDHS, NGEF, ADCY5, PRKCQ, NDUFB1, TUSC3, HLA-DPB1, PKMYT1, CRK, USP18, RPL32, GNAS, ZWILCH, SLC41A1, TUBB, CXCL2, DDB1, ISG15, PRKACB, IFNA17, CLDN5, KIF5B, PRKG2, ALG5, PIK3R2, CCNB1, BCL2L1, CLDN10, CSGALNACT2, LAMA2, PSMD3, GNB3, PSMD5, PPT2, TRIB3, GNAI1, PIK3CA, OASL, UQCRC1, YES1, PGM1, IFNA21, RPL24, CDC16, C1QB, PRKACA, PSMD7, DHPS, GNG4, PLPP2, E2F3, OR52M1, GNAQ, KAT2B, CXCL6, OR6B3

Column: mmc8.xlsx-Data_S7_Curated_geneset_list-Unnamed_63
Genes (227): ADCY9, SGCB, MED1, MED17, C6orf15, RPL34, RBBP4, PSMD4, PPP2R1A, SCN2A, HTR2A, RAP1A, AGTR1, CERS2, PGR, PIK3R1, PSMB9, NRAS, ALG6, ZNF433, OAS2, LPAR1, POLR2D, KLHL20, PAK2, ACTN1, IQSEC2, PSMB7, FHIT, PRKACB, EGF, GNAT1, GNB2, PDGFRB, COX7C, MAP2K2, PTGS2, IFNA5, YWHAE, ALB, SLC24A2, UPF3B, CUL1, WBP11, SSR1, CYP1A1, RPL8, AURKA, S100B, HSPA1B, PIK3CB, E2F2, KCNK1, PSME1, CEP63, GALNS, GNG5, PSMD8, SOCS1, CALM3, USF3, CD86, CTNNA1, CYP3A43, MBOAT7, ATP5MC1, PSMD1, TRAF4, ACACA, PSEN1, IRS1, RPL26, RAET1G, TIAM2, LIMS3, SNAPC4, NFIB, WNT6, CHST15, CREB3L4, ABLIM3, CCNE2, NDUFA13, CD247, NCOR1, BIRC2, PLK1, VAV1, GNG12, CLDN8, PRKAR2A, RPL13, CACNG2, ABCD2, NUP88, PRKAR1A, SEMA5A, PIK3CG, NDUFS6, H4C1, FGF9, NUP133, MMP2, ATP6V1E1, TF, ARTN, TRAF6, PIK3CA, TRIM9, BMPR2, BRCA1, CXCL3, SLC7A1, HLA-DQA1, SUPT5H, MAVS, TGFB2, MAGOH, MCM8, UGP2, HLA-DQB1, SLC11A1, RPL31, PLPP3, CCR2, MYH2, FER, PSMD10, HNRNPH1, CEP41, NLRC5, IFNB1, RAF1, HSPA8, H3C6, DAG1, PSMF1, KLC1, PIK3R5, IGF2R, LIG1, H2BC12, COL5A3, PSMD11, SKA1, TOLLIP, MAP3K8, MAPK8, SIGIRR, PRR5-ARHGAP8, H4C11, ALDH1A3, CDC42, CDCA8, GPI, MAP2K6, SOCS3, H2BC11, ACTN3, GNAS, TEC, TLR3, GCK, CFD, UBC, OR1Q1, UGT2B4, RPL5, IFNA21, OCLN, PIK3R3, BTRC, DNASE2, KCNJ11, CTPS2, UBA52, PSMA5, PSMC5, LYPLA2, PSMD7, GNB3, POLR2G, OR5P3, LAMA2, DNM1, GNAQ, PTPN6, ADRB2, OR52K2, SHISA5, GABRA2, NUP93, UMPS, CREB3L3, EDEM3, ADCY1, RPS27A, OR13C5, DPAGT1, HLA-DPA1, GGT7, H2BC21, PPP2CA, ADCY5, RPS6KA6, PRKACG, RHOA, NDUFB2, PDE1B, ASB3, GSTZ1, MYC, DSE, MAPK1, RPLP0, DEFB112, CCNC, IL6, DNA2, IL1R1, NLK, PIK3R2, SLC2A7, HTR4, H3C3, DET1, UBE2D1
